Source: Rummagene, which extracts columns of genes from supplementary tables. Genes are given as human symbols even where the study used another organism, and not in the table's order.

Genes (40): USP15, TRAF2, TCF4, ERCC6, BAP1, CYLD, USP9X, PSMD14, USP12, USP10, USP28, USP4, USP2, STAMBP, ZC3H12A, USP19, IKBKG, OTUD5, OTUB1, BCL3, USP50, USP42, USP39, USP46, PCNA, TRAF6, USP1, PHLPP1, USP11, BRCC3, TNFAIP3, YY1, USP8, USP37, EGFR, USP47, USP29, USP44, HCFC1, USP21
Column: BMRI2014-435197.nxml--Deubiquitinase
Caption: review, we emphasize on the different DUBs involved in these pathways (briefly outlined in **Table 2**)  DUBs and their substrates involved in cell death pathwaysUbiquitin specific proteasesUSP1PCNAPHLPPUSP2Mdm2MdmXFasUSP2aTRAF2USP3 + BRCC36USP4TCF4p53USP7 (HAUSP)RbMdm2/MdmXDaxxp53/MuleH2B, Mdm2Tip60ChfrERCC6ClaspinFOXO 3a and 4RIP1p65-NFκBUSP8USP9XUSP10USP11USP12USP15IKK-αUSP19USP21USP28Chk2USP29USP37USP39USP42USP44USP46USP47USP50Ubiquitin carboxy-terminal hydrolasesUCH-L1BAP1YY-1HCF-1CYLDNEMOTRAF 2, 6 and 7TAK1BCL-3Ovarian tumor proteasesA20TRAF6Caspase 8OTUB1OTUD5Cezanne (OTUD7B)EGFRTRABID/ZRANB1JAMM/MPN domain-associated metallopeptidaseAMSHBRCC36POH1Monocyte chemotactic protein-induced proteasesMCPIP1TRAF2 and 6

Genes (7): USP2, USP1, USP9X, USP8, USP7, USP5, USP14
Column: BMRI2014-435197.nxml--Target

Paper: PMC4119901
